Source: Rummagene, which extracts columns of genes from supplementary tables. Genes are given as human symbols even where the study used another organism, and not in the table's order.

Genes (13): MT-ATP6, MT-ATP8, MT-CO1, MT-CO2, MT-CO3, MT-CYB, MT-ND1, MT-ND2, MT-ND3, MT-ND4, MT-ND4L, MT-ND5, MT-ND6
Column: ECE3-15-e71789-s003.docx-5-Gene

Paper: PMC12277048
